Paper: PMC4676102
Gene lists read by software from the paper's tables and supplementary files (Rummagene). Names were converted to human gene symbols, whatever the organism studied; row order is not kept.

Column: 13293_2015_Article_48.nxml--Gene
Caption: (cDNA) sequences, the primers for BNP (B-type natriuretic peptide), GATA4 (GATA binding protein 4) TGF-β**1**  Oligonucleotide primers used in RT-PCR experimentsGAPDHBNPGATA4TGF-β1MMP9NGALTIMP1Col1A1Col1A2Col3A1
Genes (6): GAPDH, NPPB, TIMP1, GATA4, MMP9, LCN2
